Paper: PMC4381227
Gene lists read by software from the paper's tables and supplementary files (Rummagene). Names were converted to human gene symbols, whatever the organism studied; row order is not kept.

Column: biology-04-00216.pdf-0-Unnamed_0
Genes (6): PLIN2, RPL19, CD36, RPS9, ACACA, FABP5
